Paper: PMC3613858
Gene lists read by software from the paper's tables and supplementary files (Rummagene). Names were converted to human gene symbols, whatever the organism studied; row order is not kept.

Column: v1.xml-Table_2-Gene
Genes (46): MGAT1, SLC33A1, GNE, PLSCR1, NR2F2, AMACR, HADHA, CEBPA, FUT5, EBP, GBE1, PLIN2, HMGCS1, MSMO1, SQLE, LPL, ACSL1, ACSL3, APOE, PCYT1B, ACSL4, B4GALT1, ST3GAL1, OLR1, PCTP, AGPAT2, LRP1, LIPG, MRC1, HMGCR, MGAT2, FABP4, GYG1, OGT, FABP5, PLA2G5, MMUT, TGM2, SCD, MAN1A1, AGL, B4GALT7, SCP2, LDHB, PLTP, HADH
